Source: Rummagene, which extracts columns of genes from supplementary tables. Genes are given as human symbols even where the study used another organism, and not in the table's order.

Genes (31): IL4R, CD69, BTLA, EIF4E, CDK6, IL12RB2, FZD3, NET1, CD7, PTGER4, SLC27A2, MMD, NAMPT, IL2RA, NFKB2, AHI1, DDX21, SMS, GTPBP4, OSBPL3, ELAPOR1, CCL1, CISH, EGR1, NDFIP2, ATP8B4, HIF1A, BZW2, SDC4, BCL2, CENPQ
Column: elife-23190-fig1.xlsx-Venn_analysis_-_Up-regulated-32_common_elements_in_0_5_kPa_6_4_kPa_and_100_kPa

Genes (117): PHKA2, FIG4, PAQR8, CRTAP, AGER, DDIT3, CALM1, ASB1, RTL6, LMTK3, PARP4, GMIP, EHMT1, RGL2, MTIF3, RABAC1, CAPN2, NDUFAF7, B3GALT4, MAP3K5, NHSL2, HDAC6, MAP3K7CL, HABP4, MAEA, RXRB, NNT, KDM4C, FCSK, KLHDC2, GSPT2, ANO8, PRR12, CLCN7, FUZ, CST4, KLC4, KRABD2, FCRL6, RFNG, IQSEC1, GTPBP10, ATP6V1G1, CLN3, CEMP1, ITGA6, FRAT1, LPIN1, CLCN3, ATP2A3, ADAM28, GRAMD1A, CHCHD7, FKBP8, RMDN1, COLGALT2, GDPD3, PLEKHA2, APBB1, SIPA1L3, PAIP2B, NBPF12, EHD3, SBF1, MEGF9, POLD4, LUC7L3, CBR4, SIGLEC6, AMIGO1, IGBP1, NAP1L2, CLDN15, GMPR2, FHIT, PXMP4, EML3, COL9A2, ORMDL3, KCNMB4, RBP5, AKTIP, ITIH4, SLC35E3, DIP2B, FAM219B, ANKRD26, RCAN3, FAM149B1, HDAC10, PRCP, OGFOD2, RBM41, CRYGA, PLXDC1, ANKRD49, HOXB2, ABCA7, DRAM2, GPR15, CMTM8, MUC20, NEIL1, PRR13, POLR3GL, PPP2R5B, C5orf63, PTPRCAP, MAPK3, CDK5RAP3, LRATD2, PRKCA, CREBL2, BLCAP, NFRKB, TSLIG3C, LHPP
Column: elife-23190-fig1.xlsx-Venn_analysis_-_down-regulated-204_elements_included_exclusively_in_6_4_kPa

Genes (600): ANKH, SULT1B1, CLEC2D, RAB40C, SAP25, ABTB3, PRR4, SUGP2, SPATA25, RSF1, SNX18, DET1, PLPPR2, MRPL30, CHD6, ABHD13, FBXO34, RGP1, SNRNP35, OMA1, CCDC17, IER2, FYCO1, ANKRD36, MTHFR, ABR, ALG13, CNST, C2CD2, CLK1, LPIN2, SCML1, ABHD4, RELCH, HECTD3, OPTN, LIME1, MAN1B1, RASD1, ARB2A, BCR, POMT1, ADRB2, KMT2A, MAP3K3, SMPD1, MAN1A2, H6PD, PPARD, NUB1, ENGASE, D2HGDH, DNAJC5, HSPA2, PDP1, AK1, BMAL1, POLR2J2, SCRN2, CD4, SIRT7, KANSL3, GIPR, DDX60L, MARCHF6, ATF7IP, HECTD4, NAP1L4, ARL17B, PRAP1, ITSN2, BOD1L1, BTG1, MFGE8, UMAD1, ARL17A, NPIPA3, RB1CC1, CTSK, DTX3, PLD1, PRKD2, MIMS2, RALGAPB, JAKMIP2, AMDHD2, GAA, DNASE1L1, H2AC13, MGAT4B, KAT6B, ABCC10, PPP1R12B, ERN1, ANKRD44, HBP1, SPDYE2, ISG20, ACP6, ARMCX4, MOAP1, PRKCH, CCDC125, MECP2, CHMP3, SAMTOR, GPCPD1, COG5, CFAP36, CAPN7, PLEC, CUTA, ANXA11, RABGEF1, SPDYE6, CEP68, RREB1, CTSD, ANKRA2, HECA, PCMTD1, CHFR, SLC5A3, CD3E, CBX4, SH3BGRL, FOXO4, GTF2IRD2B, CABP4, KCNA3, CLPX, RFX3, SPMIP4, SPDYE5, ARRDC3, EXOC4, RANBP6, PHF1, LAPTM5, SLC25A46, DUX4, CPEB2, NDRG1, HSH2D, AKAP9, ANKHD1, NPIPB8, STK17A, CLIP4, PCIF1, KCTD11, ARSG, HMBOX1, FBXL4, POU5F1B, OR1E2, EEF1AKMT3, APOL3, CD47, H3C10, LRRC2, CCDC14, RSBN1, PIBF1, SPDYE8, NUCB2, IDS, ARMH2, NEK1, GOLGA6L4, CXorf38, LAMTOR4, NPIPA5, SIAE, GOLGA6L10, P2RX7, COQ8B, COQ10A, GALNS, ADAMTS10, MLLT10, ACBD4, CCDC93, WASHC3, FRAT2, PTTG1IP, RNF10, KIT, OGA, GRK2, SGPP1, RNF169, CDC42SE1, ATG14, PEX1, PCM1, DOP1A, COX14, RBM38, SMURF2, DOCK8, SCAMP1, CEP70, MAX, GALK2, SBK1, AGAP2, HEATR9, CCNG2, MNMIP1, MRPL41, MCF2L2, KRTAP5-7, SLC6A16, PSEN1, HNRNPU, ANKRD36B, MR1, LIPT1, REPIN1, KLF3, CCDC91, SIRT3, AFF4, MSL2, ITPR2, CENPC, SLC35E2B, ITGA4, JAK1, CCNL2, HMOX1, SESN1, DGCR2, RUFY3, EIF4E3, ADPRM, HEATR5B, RALGAPA1, NOL4L, KLHL28, GIMAP1-GIMAP5, MTR, H3C1, RAB11FIP4, DNAJB1, KMT2C, SNX14, NPIPB15, PXN, DBT, CCDC28A, PIGL, ARGLU1, MAP1LC3B, LEPROTL1, CALML3, KANSL1L, BBS1, BMF, COG6, STRIP1, ANKAR, OTUD1, PI4KA, SLC25A3, DCAF16, CREBRF, STAT2, PARP15, AKAP10, PLEKHF1, ARHGAP9, PLEKHG3, BBS4, SPG7, CWF19L2, HACL1, NLRC5, C6orf15, INPP4A, ERBIN, PDCD6IP, ACSS1, SMAD4, CHI3L2, CNNM3, ELF1, PRKACB, ATP10D, OBP2B, CHIC2, ID3, RFX8, GOLGB1, FAM185A, PRR20B, SNN, ANKRD27, FCHSD1, KLRB1, ATG2B, BCL6, SARM1, SPDYE1, CAMK2G, CDK13, RICTOR, ARHGDIB, IRF9, CC2D1B, CLEC2B, PTPN13, EXOC1, CEBPZOS, MFAP3, IGFLR1, IDNK, DDX6, RFFL, LSS, IDUA, GFPT2, KDM8, BBS9, KLHDC1, ARHGEF6, DECR1, WHRN, ESYT2, MARK3, PPWD1, MARCHF8, COG3, CDR2, SAP30L, REST, CSGALNACT2, SLC9B1, CUX1, ERCC5, HNRNPA1L2, CDK17, GAGE12F, SECISBP2L, CTSB, KDM3B, SKIL, PAGE1, KANSL1, NPIPB5, ANKRD12, SARAF, SERINC3, SPPL2B, EDAR, FMNL1, PLCL2, FBP1, GLIPR1, CACNA2D2, CRBN, SETD2, SIRT1, SRSF5, TRMO, POLL, STXBP5, FBXL20, CD3G, KMT2E, GGA2, CSGALNACT1, PLAG1, GTF2I, NAAA, KIAA0319L, CREBBP, DYNC1H1, SEPSECS, SLC27A1, BIRC6, SNURF, GPR21, GNA13, RENBP, CXCR6, SMCR8, FBXO32, APOBR, KRABD4, GOLGA4, DCAF5, FBXO25, AKT3, CA11, KDM2B, RRAGD, KLF12, CUBN, DIS3L2, ASMT, DYNC2H1, MRNIP, MT-ND6, ADCY4, PKD1, METTL3, CFAP206, PGA5, PINK1, EPHB6, KPNA5, ABCC5, INPP5A, PIK3C3, PNRC1, FBRSL1, GNG7, RABGAP1, GOLGA6L9, ARHGAP35, MAN2B2, BKGD, FBXO44, SH3YL1, NBPF1, NDUFB8, CYB561D1, BET1L, ASH1L, CCSER2, ST6GALNAC2, PDE9A, ELMOD3, NAGPA, IER5L, PCID2, FLCN, SFXN3, GABARAPL1, ERGIC3, PTPRJ, ITGAE, IKZF5, ERGIC1, MAD1L1, CNNM2, ZNF875, CELF6, LOC391322, ATP9B, NPIPA1, MTRF1, RNPC3, AKAP13, BSDC1, AKAP8L, ARHGAP15, MKLN1, ELK3, RETREG2, DNAJC16, MIB2, MAPK8IP3, IKBKB, ABCA2, RNF216, ABCA5, ARID1B, H1-0, C11orf68, PACS2, SMG1, CORO2A, DNHD1, RBM43, LONP2, SELENON, HIVEP2, L3MBTL1, GNS, IST1, RC3H2, NR1D2, CA5B, CDC40, PHC1, MRTFA, SRPK2, CRLF2, OAS1, SECISBP2, PFKFB3, SLC12A6, MEGF10, NCOR1, RASSF3, EDEM2, SAFB2, MTMR3, FLVCR2, AMFR, ERV3-1, FBXL5, CSAD, CD44, STARD9, ARID4B, INVS, NF1, CGB8, PIK3CB, BRWD3, OSBPL2, FAM229A, GALNT10, FBXO3, ACAD10, APH1B, CD96, GARRE1, RNF214, PIK3R1, GYPC, PLPP6, GIT2, TLE5, BBC3, RNF113A, KIAA0825, CEP350, H3C13, RPS6KA3, SNRNP70, PANK4, P2RY8, MC1R, SLFN12, PHF3, CYB561D2, SLC35G5, ITFG1, CRY2, GATAD1, MBTD1, NPIPB11, ORAI2, CSNK1G2, CHIC1, SRSF11, ATP2B4, IL10RB, DNAJB14, EFCAB13, ERMAP, BAGE, ECHDC2, SLC2A11, CALHM2, SDCCAG8, CLDND1, KLHL21, CLSTN1, GPA33, RRAGB, SNAP23, ADAT2, C9orf72, PPP1R3E, ANKRD13D, PDE3B, SHPRH, OBSCN, CLMB, NPIPB4, SCAF11, CRIPT, MADD, MED23, TENT2, ATRX, PIGG, KDM5A, PRDM2, OXT, GUCA2A, KIFC2, PTPN22, MAGED2, CASTOR2, NSUN6, HEXIM1, ABRAXAS1, SLC35F5, DNAAF9, BAZ2B, CTSA, NOG, PGM2L1
Column: elife-23190-fig1.xlsx-Venn_analysis_-_down-regulated-937_elements_included_exclusively_in_100_kPa

Genes (533): ATF6B, ERP29, ATP8A1, MORC3, CLHC1, MROH1, SIDT2, PLAAT4, MAP7D1, IL10RA, PHYKPL, MTMR10, CITED2, ATOSA, CLIC3, CNPY4, ORAI3, ADCY7, ITPKB, MED28, SEC31B, FLNB, IRAK4, CDC25B, TASOR, LMBR1L, IL17RA, GPR137B, HERPUD2, NLRC3, CRTC1, MXD4, SESN3, LBH, MYO18A, PHC3, BLTP1, NMT2, NOSIP, MAN2A1, DOCK11, CAPN3, ABTB1, C11orf21, CEBPD, IL11RA, NPIPB3, SMN1, RNF149, RNASET2, MINK1, MDM4, ERMP1, PELI2, CLSTN3, CYTH4, ARHGEF1, LOC728392, DNASE2, OFD1, ARHGAP30, CD6, DENND1C, NOP53, MPPE1, FLOT2, CNN2, GIMAP2, RIC1, ARID4A, PATJ, HERC1, FHIP1B, RAB5B, TMEM94, GIMAP6, DOCK9, SHISA2, LYZ, EPHX2, BICRAL, CHD3, RIPK3, PBX2, SETD1B, CALCOCO1, KBTBD3, CUL4B, RASSF2, DTX2, FAM78A, MTERF4, ACACB, INPP5D, PHKB, COG4, RASA4, FOXP1, SUN2, BPTF, PRKCQ, MAN1C1, SNRPN, MORN3, PIP4K2A, ATP10A, CARF, PLEKHB1, DIP2A, MAU2, MYSM1, SNX29, KCTD21, N4BP2L2, SELL, LAX1, SPG11, NBR1, SCML4, LDB1, ODF2L, RBL2, MBP, ALG12, CCDC186, SGSM2, EPB41, MIA3, NKTR, CCDC69, SUSD3, MPP7, PHF12, BAZ2A, HERC3, MRFAP1L1, HYKK, GPSM3, STK38, ATXN7, DPEP2, PCNX2, EEIG1, LCK, LRRC37A2, SPTAN1, PDCD4, LRCH3, FYB1, ARRB2, JMJD7-PLA2G4B, NATD1, SMCHD1, RAB33B, HACD4, CCL5, ING4, RSRP1, KLHL22, RPS27, EDEM1, S1PR4, CENATAC, ANKZF1, KLHL24, ERICH1, SLC16A10, MPHOSPH8, ARAP1, MAP3K1, SHISAL2A, CCDC7, NHLRC3, ABCG1, PLEKHO1, MED15, FBXL14, ARHGAP12, DGKZ, KLF2, FAM117A, FCMR, MGAT4A, IFT80, RASGRP2, DYRK1B, AK9, CTSS, LAT, BRWD1, RAB37, APBB1IP, CHMP7, STX7, CD5, LNX2, KLHL3, CTDSP2, AQP3, DNAH1, GCNT4, CD27, CBX7, SLC49A4, CD28, KIAA0513, MBD5, IFI6, NR3C2, COL5A3, DBP, FAM120B, NPC2, RESF1, PCYOX1L, PNPLA7, OGFRL1, FLI1, DENND2D, PACS1, GCC2, BIN1, RETREG3, FAM8A1, PARP8, PLXND1, ATG16L1, MRPL10, PLCL1, PYHIN1, H1-10, KCTD7, PLEKHM1, PDE7A, PPIAL4G, SLC8B1, FITM2, SPATA13, CDKN1B, SIRPB1, RALGDS, PCSK7, PLA2G6, PPP2R5C, FZR1, DGKA, SLC4A7, DEF6, DCAF6, RBM33, SNED1, LIMD2, NPIPB6, H2AJ, SKAP1, ORMDL1, HIP1R, OS9, OGT, HLA-E, ADA2, GLG1, GOLGA8A, ENTPD4, RBM5, RASA3, RORA, MYO1F, PSAP, CYFIP2, SETDB2, LOC101060341, MANBA, NLRP1, FGD3, OLFM2, BTBD8, NXPE3, PYROXD2, SASH3, MARF1, PTPRC, HS3ST3B1, HDAC5, LSP1, C1QTNF6, MCUB, ITM2B, NDRG3, GLCCI1, ADD3, PRMT2, LEF1, DDX17, PGPEP1, DCAF8, RIC3, ITGA5, ARRDC2, GALT, ACYP2, LOC728743, CXCR3, SELPLG, CUL9, DENND4C, CCM2, ALOX5AP, PAN2, HERC4, BNIP3L, GPR155, GIMAP4, EVI2B, LRIG2, ITFG2, SLC44A2, R3HDM2, GANC, ARHGAP45, PATL2, GAS6, DYRK2, MMP24OS, GABBR1, SORL1, H2BC5, APPL2, PNPLA2, PASK, PNISR, SGSH, ANGEL2, LRRC37B, SGTB, FAM117B, NUMA1, PAN3, PLCG1, NBPF20, PLCB2, ABCB1, IL7R, LPAR5, LENG8, AGO4, GABARAP, AP1G2, CACNA1I, MAST3, PCMTD2, SPTBN1, ACSF3, SAT2, PBXIP1, PIK3IP1, CERK, ACTN1, NUAK2, NICN1, PPP6R2, CCDC88C, NIN, RNF170, MAP4K1, MIGA1, BCL11B, CNOT6L, SLC40A1, HSD17B11, STK10, SENP7, ST6GALNAC6, FGFBP2, AAK1, EZH1, BRD10, ATXN7L1, CTC1, SH2B1, ECH1, CATSPERB, CARD8, L3HYPDH, CAMK4, IL6ST, LRCH4, CAPS, ITGAL, HEXA, WASHC2C, LDLRAP1, CD37, AHNAK, RETREG1, SFI1, RGS10, PLCD1, CD52, RCOR3, C16orf54, KIAA0586, RASA4B, NBPF14, RABGAP1L, LNPEP, CCDC146, CCNDBP1, SPON1, AMT, IFFO1, IL23A, EPHA4, COA5, SPSB3, MLXIP, PDE4DIP, CBFA2T2, NAIP, ST6GAL1, SIDT1, PPP1R21, IQGAP2, PITPNC1, SEL1L3, SLFN5, BMPR2, CDNF, ACAP1, ANKRD11, MAP2K6, NISCH, DGLUCY, SERINC5, PLEKHA1, NIPAL3, EPG5, SLC35D2, NCKAP1L, KIZ, EMB, IFNAR2, DUSP16, DCP1B, KDM4A, BROX, JAML, PABIR3, SWT1, SMAD3, CASK, NBPF11, KDM7A, EVL, PPIAL4A, KLHL6, ANO9, MXI1, AMZ2, PRRC2B, ABLIM1, OSBPL7, NELL2, CAPRIN2, SLAMF6, EEPD1, SIK3, DNAJC4, C2orf68, IL6R, INPP5K, ATM, BTBD2, SDK2, BCAS3, MTG1, CAT, PCED1A, BBS2, ARHGEF18, NBPF15, OARD1, DAPK2, ERP27, SLC6A16, BICDL1, ABAT, AKNA, RALGAPA2, MON2, PIKFYVE, ARHGAP4, IL16, NKD1, SLC14A1, RASAL3, BCL9L, SLC46A3, MGAT5, CMTM7, SRSF8, HSPBAP1, NPC1, DNASE1, IPCEF1, SLC18B1, KMT5B, SHISA5, HELQ, SPOCK2, RIPOR2, PLCH2, NADSYN1, STRN3, ADHFE1, GRAP, BIN2, DEDD2, SNRK, ARRDC5, LTBP3, PCNX1, CHD2, APOLD1, OCM, LY9, RCSD1, SLC9A9, CD84, ABHD17B, PARVG, ATP8B2, ARFGEF1
Column: elife-23190-fig1.xlsx-Venn_analysis_-_down-regulated-802_common_elements_in_6_4_kPa_and_100_kPa

Paper: PMC5464771 (part 2 of 2)
